Source: Rummagene, which extracts columns of genes from supplementary tables. Genes are given as human symbols even where the study used another organism, and not in the table's order.

Genes (8): CCL2, GAPDH, IL6, IRAK2, IRAK4, TNF, TRAF2, TRAF6
Column: fmicb-08-02564.nxml--Name
Caption: The host response to PS infection at **2**  Partial differentially expressed proteins in Mv.1.Lu cells infected with PSC2orf78MHC-IALDHLA3CBLCPPP4R4VCAM1FMNL2IRAK4APOA1TSPAN8PKMIGFBP3AHSGCOL4A3GPM6ACCL2CDR2RPS29FAM71CFN1RelAUGDHHUS1DCLK1IRGM1ENO3POU3F2NINJ1NSUN6KRT85STX11S100PABCA1ABRACLB4GALT5TACO1RER1MAN1A2SH3BP5COMMD9TMEM68APOHARF1GBP6EHD1PCP4GCATNIT1TRAF6SLC8A2REEP6UBE2L6USP48SF3B5TMCC3ATP5DRBM15DAP1G2FAM49ASEMA3CCTSKSMSAEBP2SFNTUBA4AUNC13AIL-6DCTN5TNFAIP3CTSL2HSPE1SUMF2NRBP1ETV6FAM83GIRAK2DUS3lPPP1R12BC11orf68CNPKDELR2BPGMGGHPDLIM7WLSRAD54L2PRMT1LNPPOLR3HSAMD9lDHDDSSERPINB2NFκB2TNF-aPARLFOXO3SPCS3CEP41HPS5PURGGLIPR2C12orf23NFκB1FLNBLPCAT1MAK16CD2BP2HMCESMICAL2HSPG2CLCN7YIF1ACD47SCAMP4WHSC1L1SH3PXD2ATSTPHF11TRIM33TAPBPMYO10KANK1MYL6BTBL2TOR3ATRAF2AK6ANO9COL12A1RAB38DHX8FCF1PTGISTUBA3ARAP2CGSTK1GOLPH3RPRD1ABCL2lL3ATP11BAKAP2PRMT5MNPP1P2RX4TENM3CDCA5TRABDTRMT6E2F4EEF1A1L-LDHRPH3ATDRD9SMURF1COL14A1MGPGATA6SH3BP1CLDN25WWC3ACSF3CCNT2CTDP1SULT1C2C1orf123LSM3DTD1KLF5NHE-RFREEP1RASA2SKICDK12AGPSPPICCDAN1SMTNL2TADA2AEFEMP1KIAA1671CLIC3ZFP592PHPT1RAB11FIP1MKL1LRRC45CACNB3INPP5JGABPB2DNAJC1LZTR1TMEM104WDSUB1NSA2PRR5LBCAP29CCDC97FAM127ANDFIP2CCDC51ALADLZICWARS2AGAP3PDLIM4BLVRBTMUB2ECHDC3UPK3ANFκBIBBLOC1S3PTP4A2HSPB1CDH6RHBDF1LPPDPP7LRP8MTRF1LCOASYSP2KRT7TMEM126BZFAND5SRRM2BDH2TNRC6ATSC22D3GNAQMROPL40NDUFB10PLA2G7CD3EAPR3HDM2COL4A1ELF1UBQLN4SCFD1CNPY3ARF2ZBTB10CD2APSLC12A6LIMCH1SLC16A1GPAMPCM1KANK2MRPS18BC19orf47HS1BP3NSL1RABL3REPS1RFX5GGA1RFFLCDH11EVPLlWWP2CKBRPL10ACHTF18FIGNL1TFCP2CACUlJUBDNAJA1STIM2TCF12NAA35ARHGEF17AHNAKKANK4ZFP148RHBPF2

Genes (257): ABCA1, ABRACL, ACSF3, AEBP2, AGAP3, AGPS, AHNAK, AHSG, AJUBA, AK6, ALAD, ANO9, AP1G2, APOA1, APOH, ARF1, ARF4, ARHGEF17, ATP11B, ATP5F1D, B4GALT5, BCAP29, BDH2, BLOC1S3, BLVRB, BPGM, C11orf68, C19orf47, C2orf78, CACNB3, CBLC, CCDC51, CCDC97, CCL2, CCNT2, CD2AP, CD2BP2, CD47, CDAN1, CDCA5, CDH11, CDH6, CDK12, CDR2, CEP41, CHTF18, CKB, CLCN7, CLDN25, CLIC3, CNP, CNPY3, COASY, COL12A1, COL14A1, COL4A1, COL4A3, COMMD9, CTDP1, CTSK, CTSV, CYRIA, CZIB, DCLK1, DCTN5, DHDDS, DHX8, DNAJA1, DNAJC1, DPP7, DTD1, E2F4, ECHDC3, EEF1A1, EFEMP1, EHD1, ELF1, ENO3, ETV6, FCF1, FIGNL1, FLNB, FMNL2, FN1, FOXO3, GABPB2, GARIN6, GATA6, GBP6, GCAT, GGA1, GGH, GLIPR2, GNAQ, GOLPH3, GPAM, GPM6A, GSTK1, HMCES, HPS5, HS1BP3, HSPB1, HSPE1, HSPG2, HUS1, IGFBP3, IL6, INPP5J, IRAK2, IRAK4, IRGM, KANK1, KANK2, KANK4, KDELR2, KIAA1671, KLF5, KRT7, KRT85, LIMCH1, LPCAT1, LPP, LRP8, LRRC45, LSM3, LZIC, LZTR1, MAK16, MAN1A2, MGP, MICAL2, MRPS18B, MRTFA, MTRF1L, MYL6B, MYO10, NAA35, NDFIP2, NDUFB10, NHERF1, NINJ1, NIT1, NRBP1, NSA2, NSD3, NSL1, NSUN6, P2RX4, PALM2AKAP2, PARL, PCM1, PCP4, PDLIM4, PDLIM7, PHF11, PHPT1, PKM, PLA2G7, POLR1G, POLR3H, POU3F2, PPIC, PPP1R12B, PPP4R4, PRMT1, PRMT5, PRR5L, PTGIS, PTP4A2, PURG, R3HDM2, RAB11FIP1, RAB38, RABL3, RAD54L2, RAP2C, RASA2, REEP1, REEP6, REPS1, RER1, RFFL, RFX5, RHBDF1, RPH3A, RPL10A, RPRD1A, RPS29, RTL8C, S100P, SACK1G, SCAMP4, SCFD1, SEMA3C, SERPINB2, SF3B5, SFN, SH3BP1, SH3BP5, SH3PXD2A, SKI, SLC12A6, SLC16A1, SLC38A12, SLC8A2, SMS, SMTNL2, SMURF1, SP2, SPCS3, SRRM2, STIM2, STX11, SULT1C2, SUMF2, TACO1, TADA2A, TAPBP, TBL2, TCF12, TDRD9, TENM3, TFCP2, TMCC3, TMEM126B, TMEM263, TMEM68, TMUB2, TNF, TNFAIP3, TNRC6A, TOR3A, TRABD, TRAF2, TRAF6, TRIM33, TRMT6, TSC22D3, TSPAN8, TST, TUBA4A, UBE2L6, UBQLN4, UGDH, UNC13A, UPK3A, USP48, VCAM1, WARS2, WDSUB1, WLS, WWC3, WWP2, YIF1A, ZBTB10, ZFAND5, ZNF148
Column: fmicb-08-02564.nxml--Gene

Paper: PMC5743685
